Paper: PMC12536529
Source: Rummagene, which extracts columns of genes from supplementary tables. Genes are given as human symbols even where the study used another organism, and not in the table's order.

Column: 11658_2025_813_MOESM3_ESM.xlsx-Fig_1B-Unnamed_1
Genes (5): ARPC5 CRK DIAPH1 JAG1 TFPI

Column: 11658_2025_813_MOESM4_ESM.xlsx-Down-reg_Genes-DOWN-regulated_genes; 11658_2025_813_MOESM4_ESM.xlsx-Down-reg_Genes-Unnamed_1
Genes (304): ABCA1 ABCA12 ABHD4 ABLIM1 ACAP1 ACLY ACTR10 AJUBA AK9 ALDH3B1 ALPK2 ANKRD1 ANKRD29 ANKRD52 ANTXR1 ARHGAP23 ARHGEF17 ARNT2 ARPC5 ASS1 ATF3 BBC3 BBIP1 BEND6 BICRAL BMP2K BMPR2 BRSK1 C12orf57 C1S CA2 CA8 CABLES2 CACNB4 CACUL1 CAV1 CAV2 CCDC148 CCN2 CD4 CD83 CDR2L CECR2 CEP19 CEP20 CETN3 CGNL1 CHN1 CHRAC1 CNTNAP2 COQ8A COQ8B CPLX1 CPT1A CRABP2 CRIP2 CTSD CUL4B CWC27 CXXC4 CYP24A1 CYP4F11 CYP4F3 DAPK1 DBP DGKG DIP2C DOK1 DYRK3 ECI2 EFCAB14 EIF4E3 EIF5A2 ELF3 ELF4 EML1 ENTREP3 EPHB2 EPS8L2 FADS2 FAM217B FAM81A FAT2 FBXO10 FBXO2 FERMT2 FGF19 FRY FSCN1 FSD1 FTL FUS GCLM GDF15 GLDC GLI2 GLTP GNAZ GNPAT GOLPH3L GP6 GPR135 GPR161 GSDME GSKIP GXYLT2 H2AC12 H2AC25 H2BC11 H2BC13 H2BC17 H3C13 H4C2 HECW1 HES1 HPCAL4 HTR2B IGSF9 IL17RD IPMK IPO11 IRS2 ITPKC ITPR1 KATNAL1 KCNAB2 KCNC4 KCND3 KDM6B KIAA0319 KIAA1217 KIF5C KLHL42 KRCC1 KRT222 KRT7 KRT80 L1CAM LAMA3 LASP1 LCN2 LDLRAD4 LETM1 LMNB1 LOXL4 LTBP1 LYPD6 MALT1 MAP1A MAP3K12 MAPRE1 MAPRE3 MARCKSL1 MBTPS2 MCAM MED27 MEF2C MEGF11 MEST MIGA1 MISP MOCS1 MRC2 MSRB3 MTPN MUC19 MVB12B MXD1 MYH14 NCOA6 NEBL NES NGFR NIBAN1 NINJ1 NKX1-2 NKX3-1 NOL4L NOTCH3 NUAK2 NXPE3 OLFM2 OR51B2 OR51B6 OR51I2 OR51M1 OR51Q1 OR52D1 ORAI1 OSGIN1 OTUB2 P2RX7 PADI3 PALM3 PANK3 PCDH1 PCSK9 PDGFB PHF6 PHLDA3 PIR PLA2G6 PLAGL2 PLK2 PM20D2 PPP2R2C PRKACA PSMC4 PTCH1 PTGFRN QDPR RAB3D RAI14 RARB RBM47 RBPMS2 RETREG1 RHBDL3 RIMKLA RIPOR1 RND3 RPGRIP1L RPS6KA4 RUNX2 RUNX3 S100A10 S100A2 S100A4 S100A5 SCD5 SEMA3B SEPTIN3 SERTAD4 SH3PXD2A SLC1A3 SLC25A29 SLC2A1 SLC2A3 SLC35A4 SLC45A4 SLC4A8 SLC6A20 SMAD7 SMAD9 SP6 SPAG1 SPP1 SRGAP3 SSH2 STAT3 STS STXBP1 SULF2 SULT1A1 SUSD2 SYNGAP1 TBC1D2 TCP11L1 TENM3 TERF2 TFDP1 THAP12 THAP5 THBS1 TMEM106C TMEM132B TMEM170B TMOD2 TMOD3 TNFRSF1A TNS3 TNS4 TOB1 TOX2 TP53INP1 TPD52 TSHZ2 TTL TTPAL TUBA1A TUBA4A UBE4B UCP2 UNC13D UNC5B VASH2 VOPP1 VPS26A VSIR VWA7 WFS1 WWC3 ZBTB5 ZFPM2 ZMAT3 ZMIZ1 ZNF106 ZNF124 ZNF385A ZNF385B ZNF395 ZNF608 ZNF700 ZNF704

Column: 11658_2025_813_MOESM4_ESM.xlsx-Down-reg_Genes-Unnamed_10
Genes (130): ABCA1 ABCA12 ABLIM1 ACTR10 AK9 ANKRD1 ARNT2 BBIP1 BEND6 BMP2K BMPR2 CA8 CACNB4 CACUL1 CAV1 CAV2 CCDC148 CD83 CECR2 CETN3 CGNL1 CHN1 CNTNAP2 COQ8A CWC27 CXXC4 CYP24A1 DAPK1 DGKG DIP2C DOK1 EIF4E3 EIF5A2 EML1 FAM217B FAM81A FERMT2 FRY GLI2 GNAZ GOLPH3L GPR135 GSDME GXYLT2 HECW1 HES1 HTR2B IPMK IRS2 ITPR1 KIAA0319 KIAA1217 KIF5C KLHL42 KRCC1 LAMA3 LCN2 LDLRAD4 LMNB1 LOXL4 LTBP1 LYPD6 MALT1 MAPRE3 MED27 MEF2C MOCS1 MRC2 MSRB3 MTPN MUC19 MXD1 MYH14 NCOA6 NEBL OR51B2 OR52D1 PANK3 PCSK9 PHF6 PLK2 PPP2R2C PSMC4 PTCH1 PTGFRN RAI14 RARB RBM47 RETREG1 RHBDL3 RIMKLA RND3 RPGRIP1L RUNX2 S100A10 SCD5 SLC1A3 SLC4A8 SMAD9 SPAG1 SPP1 SSH2 STAT3 STS SULF2 TBC1D2 TENM3 TERF2 THAP12 THAP5 THBS1 TMEM132B TMEM170B TMOD3 TOX2 TPD52 TSHZ2 UCP2 UNC5B VOPP1 VPS26A ZBTB5 ZFPM2 ZMAT3 ZNF106 ZNF124 ZNF385B ZNF608 ZNF700 ZNF704

Column: 11658_2025_813_MOESM4_ESM.xlsx-Down-reg_Genes-Unnamed_11
Genes (18): ANKRD1 CAV1 CGNL1 CNTNAP2 FAM81A FERMT2 HES1 KIAA1217 LOXL4 MEF2C NEBL RARB SPAG1 TENM3 TERF2 THBS1 TMEM132B ZFPM2

Column: 11658_2025_813_MOESM4_ESM.xlsx-Up-reg_Genes-UP-regulated_genes
Genes (306): AADAC ABCA5 ABCB1 ACP7 ACSL5 ACSS2 ADAM19 ADGRF1 ADGRG6 AKAP12 ALAD ALG10B ANK2 ANKEF1 ANKRD22 ANTXR2 ANXA10 ANXA5 APOL6 AREG ARHGEF37 ARID3A ARL4C ARL6IP6 ARMC10 ARSJ ASPH ATL3 ATXN1 B2M B3GALT5 B3GNT2 B4GALT6 B4GAT1 BACH1 BACH2 BCAR3 BCL6 BIRC2 BIRC3 BST2 C1GALT1C1 C21orf58 C4orf33 C6orf141 CALB2 CAMK2D CAPRIN2 CCDC71L CD33 CD55 CD58 CD59 CDK5R1 CDK6 CDKN2B CHRNB1 CLDN12 CLDN2 CLDND1 CMTM1 CMTM6 CNTN1 CNTNAP3 CNTNAP3B COL11A2 COL13A1 COL17A1 COL4A5 COL4A6 COL7A1 CORIN CST6 CTSC CXorf38 DCBLD1 DEPTOR DLL4 DNMBP DPF3 DPM3 DUSP6 EFNB2 ELK3 EPAS1 ERAP2 EREG ERI1 ETV1 EYA4 F2RL1 FAM110C FAM241A FAM3C FAM43A FAT4 FBXO4 FEM1A FGF9 FIGNL1 FNDC3A FOXA1 FPGT FRRS1 FUT4 FUT8 GAB2 GALNT5 GBP3 GLB1 GLRX2 GPM6A GPR158 GRHL1 GRIK2 GULP1 H1-0 HAS3 HERC3 HOXB8 HOXB9 HS3ST1 IFI6 IFIH1 IFIT2 IFITM2 IGF2BP3 IGSF3 IL1RAP IL4R INPP1 IRAK2 IRAK4 IRF9 ITGA10 ITGA2 ITGB4 ITGB8 ITM2B ITPRIP JAG1 JARID2 KIAA0040 KLF4 KLF5 KLRC2 KRT23 LAMA4 LAMB1 LAMC2 LCTL LEPR LEPROT LIPA LNX1 LONRF1 LONRF2 MACC1 MAMDC2 MAML3 MAOB MAP3K5 MCC MEIS2 MILR1 MLPH MOB3B MORC4 MOSMO MPZL2 MPZL3 MT2A MYCL MYH15 NAB1 NAMPT NAV3 NCEH1 NEK7 NHLRC3 NMI NMU NPAS2 NR5A2 NRG1 NT5E OAS3 OASL OSTF1 PABIR2 PAQR6 PARD6B PARP9 PDCL3 PDE10A PDLIM5 PKIB PLA2G4A PLAG1 PLAUR PLCXD2 PLD1 PLPP3 POU5F1 PPARG PPP1R2 PRKCH PRKG2 PROS1 PRSS12 PSD3 PWWP3B RAB27B RAB38 RAET1E RAPGEF3 RASGRP3 RASSF6 REEP3 RGCC RGS2 RGS4 RGS5 RNF125 RNF128 RNF141 RSKR RTL8C RUMY4 RUNDC3B SAMD3 SAMD5 SAMD9 SCAMP1 SCG2 SDC4 SDCCAG8 SELL SEMA3A SEMA3C SEMA3D SERPINB8 SERPINE2 SFR1 SGMS2 SGPP1 SIPA1L2 SLC16A7 SLC16A9 SLC1A1 SLC39A6 SLC9A8 SLCO1B3 SLK SLX4IP SMAGP SMIM3 SMPDL3A SNTB1 SOCS2 SPRY2 SRPX SRPX2 ST3GAL5 STAMBPL1 STAT1 STIM2 STN1 STRADB SVIP SYTL2 SYTL5 TBC1D19 TBX18 TCN1 TFCP2L1 TFPI TGM2 TIAM1 TIMP1 TM4SF18 TMEM116 TMEM144 TMEM200A TMT1A TMTC2 TNFAIP3 TNIK TRHDE TSHZ1 TSPAN5 TSPAN6 TWF1 TXK UFSP2 USP6NL VGF VIM VSNL1 WWTR1 ZBED2 ZDHHC6 ZNF44 ZNF804A ZNF805 ZNG1E

Column: 11658_2025_813_MOESM4_ESM.xlsx-Up-reg_Genes-Unnamed_1
Genes (309): AADAC ABCA5 ABCB1 ACP7 ACSL5 ACSS2 ADAM19 ADGRF1 ADGRG6 AKAP12 ALAD ALG10B ANK2 ANKEF1 ANKRD22 ANTXR2 ANXA10 ANXA5 APOL6 AREG ARHGEF37 ARID3A ARL4C ARL6IP6 ARMC10 ARSJ ASPH ATL3 ATXN1 B2M B3GALT5 B3GNT2 B4GALT6 B4GAT1 BACH1 BACH2 BCAR3 BCL6 BIRC2 BIRC3 BST2 C1GALT1C1 C21orf58 C4orf33 C6orf141 CALB2 CAMK2D CAPRIN2 CCDC71L CD33 CD55 CD58 CD59 CDK5R1 CDK6 CDKN2B CHRNB1 CLDN12 CLDN2 CLDND1 CMTM1 CMTM6 CNTN1 CNTNAP3 CNTNAP3B COL11A2 COL13A1 COL17A1 COL4A5 COL4A6 COL7A1 CORIN CST6 CTSC CXorf38 DCBLD1 DEPTOR DLL4 DNMBP DPF3 DPM3 DUSP6 EFNB2 ELK3 EPAS1 ERAP2 EREG ERI1 ETV1 EYA4 F2RL1 FAM110C FAM241A FAM3C FAM43A FAT4 FBXO4 FEM1A FGF9 FIGNL1 FNDC3A FOXA1 FPGT FRRS1 FUT4 FUT8 GAB2 GALNT5 GBP3 GLB1 GLRX2 GPM6A GPR158 GRHL1 GRIK2 GULP1 H1-0 HAS3 HERC3 HOXB8 HOXB9 HS3ST1 IFI6 IFIH1 IFIT2 IFITM2 IGF2BP3 IGSF3 IL1RAP IL4R INPP1 IRAK2 IRAK4 IRF9 ITGA10 ITGA2 ITGB4 ITGB8 ITM2B ITPRIP JAG1 JARID2 KIAA0040 KLF4 KLF5 KLRC2 KLRC4-KLRK1 KRT23 LAMA4 LAMB1 LAMC2 LCTL LEPR LEPROT LIPA LNX1 LONRF1 LONRF2 MACC1 MAMDC2 MAML3 MAOB MAP3K5 MCC MEIS2 MILR1 MLPH MOB3B MORC4 MOSMO MPZL2 MPZL3 MT-ND4L MT-ND6 MT2A MYCL MYH15 NAB1 NAMPT NAV3 NCEH1 NEK7 NHLRC3 NMI NMU NPAS2 NR5A2 NRG1 NT5E OAS3 OASL OSTF1 PABIR2 PAQR6 PARD6B PARP9 PDCL3 PDE10A PDLIM5 PKIB PLA2G4A PLAG1 PLAUR PLCXD2 PLD1 PLPP3 POU5F1 PPARG PPP1R2 PRKCH PRKG2 PROS1 PRSS12 PSD3 PWWP3B RAB27B RAB38 RAET1E RAPGEF3 RASGRP3 RASSF6 REEP3 RGCC RGS2 RGS4 RGS5 RNF125 RNF128 RNF141 RSKR RTL8C RUMY4 RUNDC3B SAMD3 SAMD5 SAMD9 SCAMP1 SCG2 SDC4 SDCCAG8 SELL SEMA3A SEMA3C SEMA3D SERPINB8 SERPINE2 SFR1 SGMS2 SGPP1 SIPA1L2 SLC16A7 SLC16A9 SLC1A1 SLC39A6 SLC9A8 SLCO1B3 SLK SLX4IP SMAGP SMIM3 SMPDL3A SNTB1 SOCS2 SPRY2 SRPX SRPX2 ST3GAL5 STAMBPL1 STAT1 STIM2 STN1 STRADB SVIP SYTL2 SYTL5 TBC1D19 TBX18 TCN1 TFCP2L1 TFPI TGM2 TIAM1 TIMP1 TM4SF18 TMEM116 TMEM144 TMEM200A TMT1A TMTC2 TNFAIP3 TNIK TRHDE TSHZ1 TSPAN5 TSPAN6 TWF1 TXK UFSP2 USP6NL VGF VIM VSNL1 WWTR1 ZBED2 ZDHHC6 ZNF44 ZNF804A ZNF805 ZNG1E

Column: 11658_2025_813_MOESM4_ESM.xlsx-Up-reg_Genes-Unnamed_10
Genes (191): AADAC ABCA5 ABCB1 ACSS2 ADGRF1 ADGRG6 ALG10B ANK2 ANKEF1 ANKRD22 ANTXR2 ANXA10 ANXA5 AREG ARHGEF37 ARL6IP6 ARMC10 ARSJ ASPH ATXN1 B3GNT2 B4GALT6 BACH1 BACH2 BCL6 BIRC2 BIRC3 C4orf33 C6orf141 CAMK2D CCDC71L CD33 CD55 CD59 CDK5R1 CDK6 CDKN2B CLDN12 CLDND1 CNTN1 CNTNAP3 CNTNAP3B COL17A1 COL4A6 CORIN CTSC DCBLD1 DEPTOR DPF3 DUSP6 ELK3 EPAS1 EREG ETV1 EYA4 FAM110C FAM241A FAM3C FAT4 FBXO4 FGF9 FNDC3A FOXA1 FRRS1 GAB2 GALNT5 GLRX2 GPM6A GPR158 GRHL1 GRIK2 HERC3 HS3ST1 IFIH1 IFIT2 IL1RAP INPP1 IRAK4 ITM2B JARID2 KIAA0040 KLF4 KLF5 KLRC2 LAMB1 LCTL LEPR LEPROT LNX1 MACC1 MAMDC2 MAML3 MAP3K5 MCC MEIS2 MOB3B MOSMO MYH15 NAB1 NAMPT NAV3 NCEH1 NEK7 NHLRC3 NMI NMU NPAS2 NR5A2 NRG1 NT5E OAS3 OSTF1 PARP9 PDE10A PDLIM5 PKIB PLA2G4A PLAG1 PLD1 PPARG PPP1R2 PRKCH PRKG2 PROS1 PRSS12 PSD3 RAB27B RAB38 RASGRP3 RASSF6 REEP3 RGCC RGS2 RGS4 RGS5 RNF125 RUMY4 RUNDC3B SAMD3 SAMD5 SAMD9 SCG2 SELL SEMA3A SEMA3C SEMA3D SERPINE2 SFR1 SGMS2 SGPP1 SIPA1L2 SLC16A7 SLC16A9 SLC1A1 SLCO1B3 SLK SMPDL3A SNTB1 SOCS2 SPRY2 STAT1 STIM2 STRADB SVIP SYTL2 TBC1D19 TBX18 TCN1 TFCP2L1 TFPI TGM2 TIAM1 TM4SF18 TMEM116 TMEM144 TMEM200A TMTC2 TNIK TRHDE TSHZ1 TSPAN5 TSPAN6 TWF1 TXK USP6NL VSNL1 WWTR1 ZBED2 ZDHHC6 ZNF44 ZNF804A

Column: 11658_2025_813_MOESM4_ESM.xlsx-Up-reg_Genes-Unnamed_11
Genes (32): ALG10B ANXA10 ARSJ CNTN1 CNTNAP3 CTSC ELK3 FAM241A FAM3C FNDC3A FOXA1 GALNT5 GRHL1 GRIK2 IFIT2 MACC1 MAMDC2 NAV3 NEK7 NRG1 PPP1R2 PRKG2 PROS1 PRSS12 PWWP3B RAB38 SAMD5 SLC16A7 SLC16A9 SNTB1 TCN1 TFPI

Column: 11658_2025_813_MOESM6_ESM.xlsx-Foglio1-Unnamed_3
Genes (246): AFG2A AHCTF1 ALYREF ASPH ATAD3A ATP2A2 ATP5F1A ATP5F1B ATP5F1C ATP5PO BMS1 BOP1 BRIX1 CAPZA1 CCDC137 CDC5L CEBPZ CHCHD3 CHCHD6 CHTOP CMAS COIL COX5A DBN1 DDOST DDX17 DDX18 DDX21 DDX24 DDX27 DDX28 DDX31 DDX3X DDX47 DDX5 DDX51 DDX52 DDX54 DHX15 DHX30 DHX33 DHX37 DHX9 DKC1 DNAJA1 DNAJA3 DSG2 DSP EBNA1BP2 EEF1A1 EFTUD2 EIF6 EMD EPPK1 ERLIN1 EWSR1 EXOSC10 FBL FBXO11 FLNA FTSJ3 FUS GAPDH GAR1 GLYR1 GNB2 GNL3 GNL3L GPATCH4 GTPBP4 H1-0 H1-10 H1-2 H1-4 H2AJ H2BC18 HMGA1 HMMR HNRNPA0 HNRNPA1 HNRNPA2B1 HNRNPA3 HNRNPC HNRNPF HNRNPH1 HNRNPL HNRNPU HNRNPUL1 HP1BP3 HSP90AB1 HSPA5 HSPA8 HSPA9 HSPB1 ILF2 ILF3 ITPR3 ITPRID2 JUP KHDRBS1 KIF23 KPNA2 KRR1 KRT13 LACTB LLPH LRRC59 LRWD1 LYAR MAGEB2 MATR3 MDC1 MKI67 MSH6 MT-CO2 MTDH MYBBP1A MYH10 MYH14 MYH9 MYL12B MYL6 MYO1B MYO1C MYO1D MYO5A NAT10 NHP2 NIP7 NKRF NMNAT1 NOC3L NOL6 NOLC1 NOM1 NONO NOP16 NOP2 NOP53 NOP56 NOP58 NPM1 NSA2 NSUN5 NUCLEOLIN NUMA1 ORC1 ORC3 PABPC1 PARP1 PDCD11 PELP1 PES1 PGAM5 PHB1 PHB2 PINX1 PKP2 PLEC POLDIP3 POLR1A POLR1G POLRMT POP1 PPP1CA PPP1R12A PRC1 PRKDC PRPF19 PRPF6 PRPF8 PSIP1 PWP2 RAB35 RAC1 RACGAP1 RAN RBM14 RBM28 RBM34 RBM4 RBMX RCN2 RFC1 RFC2 RFC3 RFC4 RFC5 RPN1 RPN2 RRBP1 RRP12 RRP15 RRS1 S100A14 S100A16 SACK1H SART1 SDAD1 SF3B2 SF3B3 SFPQ SFXN1 SLC25A3 SLC25A5 SLX9 SNRNP200 SPATS2 SPATS2L SPTY2D1 SRP14 SRSF3 STAU1 SURF6 TAF15 TBL3 TERF2 TERF2IP TMPO TOP1 TOP2B TRIM27 TRIP12 TUBA1B TUBB TUBB4B TUFM UBTF URB2 USP36 UTP18 VAPA VDAC1 VDAC2 VDAC3 WDR3 WDR36 XRCC5 XRCC6 XRN2 YBX1 YLPM1 ZC3HAV1 ZNF512 ZNF512B ZNF638
